Paper: PMC10357880
Gene lists read by software from the paper's tables and supplementary files (Rummagene). Names were converted to human gene symbols, whatever the organism studied; row order is not kept.

Column: 13048_2023_1170_MOESM1_ESM.xlsx-up_T1_vs_NC-Unnamed_2
Caption: of specific circRNAs, such as circ-PHC3, between tumor and non-tumor tissue counterparts (Fig. 1B, **Supplementary materials**)  Additional file 1
Genes (1545): AAGAB, AAK1, AARS1, AATF, ABCA5, ABCC3, ABCC4, ABI1, ABI2, ABLIM3, ABR, ACACA, ACADM, ACAP2, ACOT9, ACOXL, ACP6, ACSL3, ACTR10, ACVR2A, ADAM32, ADAM9, ADAMTSL5, ADCY9, ADD3, ADK, AEBP2, AFAP1, AFDN, AFF1, AFTPH, AGAP1, AGBL3, AGFG1, AGK, AGO3, AGPS, AGTPBP1, AHCTF1, AHI1, AHNAK, AKAP10, AKAP11, AKT2, AKT3, ALDH3A2, ALG8, ALMS1, ALS2, AMBRA1, AMD1, AMFR, AMMECR1L, ANKHD1, ANKHD1-EIF4EBP3, ANKIB1, ANKMY1, ANKRD11, ANKRD12, ANKRD13A, ANKRD13C, ANKRD17, ANKRD26, ANKRD36, ANKRD36C, ANKRD46, ANLN, ANO10, ANO6, ANXA2, AOPEP, AP1G1, AP3B1, AP3M1, API5, APLF, APPBP2, AQR, ARAP2, ARCN1, AREL1, ARFGAP2, ARFGEF2, ARHGAP10, ARHGAP12, ARHGAP15, ARHGAP17, ARHGAP26, ARHGAP29, ARHGAP32, ARHGAP5, ARHGEF10L, ARHGEF12, ARHGEF28, ARHGEF7, ARID1A, ARID4B, ARIH1, ARL1, ARL13B, ARMC9, ARPC1A, ARPC2, ASAP1, ASAP2, ASCC3, ASH1L, ASH2L, ASPH, ASPHD1, ATAD2B, ATE1, ATF6, ATG4B, ATG4C, ATG7, ATL3, ATM, ATP11A, ATP2C1, ATP6V1D, ATRX, ATXN1, ATXN10, ATXN2, ATXN2L, ATXN7, AURKA, AVL9, AXIN1, AXL, AZIN1, B3GALNT2, B3GNT3, B4GALT5, B4GALT6, BACH1, BAIAP2, BAIAP2L1, BANP, BARD1, BAZ1A, BAZ1B, BAZ2A, BBS9, BBX, BCAR3, BCKDHB, BCKDK, BCLAF3, BDP1, BFAR, BICD1, BIRC6, BKGD, BMAL2, BMPR2, BNIP3, BPTF, BRAF, BRAP, BRCA1, BRD10, BRD2, BRIP1, BROX, BRWD1, BRWD3, BTBD10, BTBD7, BUB1, BUB1B, BUD23, BZW2, C2orf42, C8orf44-SGK3, CABIN1, CAMKMT, CAMSAP2, CANX, CAPRIN1, CARD11, CARF, CARHSP1, CARNMT1, CASK, CASP8AP2, CASP9, CATSPERB, CBLB, CCAR1, CCDC134, CCDC137, CCDC138, CCDC146, CCDC150, CCDC18, CCDC47, CCDC7, CCDC77, CCDC91, CCDC93, CCNT2, CCNYL1, CCSER2, CCT2, CCT3, CCT6A, CCZ1B, CD163L1, CD44, CD46, CDC123, CDC14A, CDC14B, CDC16, CDC27, CDC42, CDC42BPB, CDK13, CDK14, CDK5RAP2, CDK8, CDKAL1, CDKL5, CDYL, CEBPZ, CELSR1, CENPK, CENPN, CEP128, CEP162, CEP192, CEP20, CEP295, CEP350, CEP70, CEP76, CEP85, CEP89, CEP95, CERS6, CFAP251, CFAP44, CFAP69, CFDP1, CFLAR, CHD1, CHD2, CHD8, CHEK2, CHMP6, CHURC1-FNTB, CIT, CKAP5, CLASP1, CLASP2, CLASRP, CLCN3, CLEC16A, CLIP1, CLIP4, CLNS1A, CLOCK, CMC1, CNN2, CNOT10, CNOT11, CNOT2, CNOT6, CNTLN, CNTRL, COA1, COG2, COG3, COL12A1, COL4A5, COL5A1, COP1, COPG1, CORO2A, CPAP, CPLANE1, CPNE8, CPSF1, CPSF6, CREBBP, CREBRF, CRELD1, CRIM1, CROT, CSDE1, CSGALNACT1, CSNK1G3, CSPP1, CSRP1, CSTF3, CTBP2, CTCF, CTDP1, CTDSPL2, CTH, CTIF, CTNNA1, CTPS1, CUL2, CUL3, CUL4A, CUL9, CYBC1, CYRIB, DAGLB, DARS1, DAZAP1, DCAF17, DCAF6, DCBLD2, DCP2, DCTD, DCUN1D4, DDHD1, DDX19B, DDX21, DDX6, DDX60, DDX60L, DEAF1, DEK, DENND1A, DENND1B, DENND2A, DENND4A, DENND4C, DENND5B, DEPDC5, DGKE, DHRS3, DHTKD1, DHX29, DHX36, DHX8, DHX9, DIAPH2, DIAPH3, DIP2B, DISC1, DKC1, DLG1, DMC1, DMXL1, DNA2, DNAAF11, DNAH11, DNAH14, DNAH17, DNAI4, DNAJC1, DNAJC11, DNAJC3, DNAJC5, DNM1L, DNM2, DNMT3A, DOCK1, DOCK3, DOCK5, DOCK8, DOP1A, DOP1B, DPP8, DPY19L4, DPYD, DSP, DTL, DTWD2, DUSP16, DYM, DYNC1H1, DYNC2H1, DYNC2I1, DYRK1A, E2F3, EAPP, ECPAS, ECT2, EDC3, EDEM1, EFCAB13, EFCAB6, EFR3A, EFTUD2, EHBP1, EHMT1, EIF4B, EIF4G3, EIF5B, ELK4, ELMOD3, ELP3, EMC2, EML4, EMSY, ENAH, ENGASE, EP300, EP400, EPB41, EPB41L1, EPB41L5, EPHA4, EPN2, EPRS1, EPS15, ERBIN, ERC1, ERCC4, ERCC6, ERCC6L2, ERI3, ERICH1, ERO1A, ESCO1, ESRP1, ESYT2, ETFA, EVI5, EVL, EXD3, EXO1, EXOC1, EXOC4, EXOC6B, EXT2, EYA1, EZH2, FAF1, FAM114A2, FAM120A, FAM120B, FAM13B, FAM169A, FAM185A, FAM193A, FAM20B, FAM234A, FAM53B, FAM91A1, FANCA, FANCB, FANCL, FARP2, FARSA, FASTKD1, FAT1, FBXL13, FBXL17, FBXL4, FBXO11, FBXO7, FBXW11, FBXW7, FCHO2, FCHSD2, FER, FGD4, FGGY, FIG4, FIP1L1, FKBP10, FKBP8, FLNB, FLVCR1, FMN1, FN1, FNBP1L, FNDC3A, FNDC3B, FOCAD, FOXK2, FOXO3, FOXP1, FRYL, FTO, FUT8, FXR1, FYTTD1, G2E3, G3BP1, G3BP2, GABPB1, GABPB2, GANAB, GAPVD1, GARRE1, GATAD2B, GDA, GDAP2, GDI2, GDPD1, GEMIN2, GFM2, GFPT1, GIGYF2, GIT2, GK5, GLCCI1, GLE1, GLG1, GLS, GLYR1, GNAO1, GNB1, GNL3, GNPTAB, GOLGA3, GOLM2, GOLPH3, GON4L, GOSR1, GPATCH2L, GPBP1L1, GPCPD1, GPD2, GPHRA, GPSM2, GRB10, GREB1L, GRHL2, GRHPR, GRIN2D, GRK4, GRSF1, GSAP, GSE1, GSK3B, GSPT1, GSTK1, GTF2H1, HABP4, HACD3, HACE1, HADHB, HAUS4, HAUS6, HDAC8, HDAC9, HDGFL3, HDLBP, HEATR5A, HECTD1, HERC1, HERC4, HERC5, HGSNAT, HIBADH, HIF1A, HIP1, HIVEP3, HK1, HKDC1, HLCS, HMGA2, HMGCS1, HNRNPA1L2, HNRNPU, HOMER1, HOMER3, HOOK3, HPS5, HSDL2, HSPA4, HSPG2, HTATSF1, HTT, HUWE1, HYCC1, HYDIN, IARS1, IARS2, ICE1, IDS, IFT172, IFT38, IFT52, IFT56, IFT80, IFT81, IGF2R, IGSF11, IL20RB, ILF2, ILKAP, IMPACT, ING5, INO80, INO80C, INPP4B, INTS10, INTS13, INTS6, INTS8, IPO11, IPO7, IPO8, IQCK, IREB2, ISY1-RAB43, ITCH, ITGB3BP, ITPKC, ITPR2, ITPRID2, JCAD, JMJD4, KANK1, KANSL1, KANSL1L, KAT6B, KAT7, KATNBL1, KCNH2, KCTD15, KDM1A, KDM2A, KDM2B, KDM3B, KDM4B, KDM5A, KDM7A, KEAP1, KHDRBS1, KIAA0319, KIAA0753, KIAA0825, KIAA1217, KIAA1328, KIF11, KIF13A, KIF15, KIF18A, KIF1B, KIF20B, KIF21A, KIF2C, KIF3B, KLC1, KLHDC4, KLHL2, KLHL5, KLHL7, KLHL8, KLK6, KMT2A, KMT2C, KMT2E, KMT5B, KNTC1, KPNA3, KPNA5, KPNB1, KRABD5, KTN1, KYNU, L2HGDH, LARP1B, LARP4, LARP4B, LCLAT1, LCOR, LDHA, LDLR, LDLRAD3, LEO1, LEPROTL1, LIFR, LIMCH1, LIN9, LMBR1, LMBRD1, LMNB1, LMTK2, LNX2, LONP2, LPAR1, LPCAT1, LPGAT1, LRBA, LRCH3, LRIF1, LRIG2, LRP5, LRP6, LRPPRC, LSM14A, LTBP1, LTBP2, LTN1, LUC7L2, MACF1, MACO1, MACROD1, MAD1L1, MAEA, MAGI1, MAGI3, MAML2, MAN1A2, MAN2A1, MANBA, MAP2, MAP2K4, MAP2K5, MAP3K1, MAP3K13, MAP3K4, MAP3K5, MAP3K7, MAP4, MAP4K3, MAP7D3, MAPK1, MAPK14, MAPK8IP3, MAPK9, MAPKAP1, MAPKBP1, MARCHF6, MARK3, MARK4, MASTL, MATN2, MATR3, MBD5, MBOAT2, MCM4, MCM8, MCU, ME1, ME2, ME3, MED13, MED13L, MEI1, MEIS3, MELK, MELTF, MEMO1, METTL3, MFSD11, MFSD8, MGA, MIA2, MIB1, MICU3, MID1, MIER1, MIGA1, MIOS, MIPOL1, MKLN1, MLF1, MLH3, MLLT10, MNAT1, MPZL1, MROH1, MRPS35, MRTFA, MSH2, MSH3, MTA1, MTA3, MTDH, MTF1, MTHFD1, MTHFD2L, MTMR3, MTO1, MTR, MTRF1, MTUS1, MUC16, MUC4, MVB12B, MVP, MYBL1, MYCBP2, MYH9, MYO10, MYO1C, MYO1E, MYO6, MYO9A, MYO9B, MYOF, MYPN, NAA15, NAA16, NAA25, NAA40, NAB1, NAPB, NAPEPLD, NARS2, NAV1, NAV3, NAXD, NBAS, NBEA, NBEAL1, NBN, NCAPG, NCAPG2, NCAPH, NCEH1, NCKAP1, NCKAP5L, NCOA1, NCOA2, NCOA4, NCOA6, NCOR1, NCOR2, NDST1, NDUFA10, NDUFA9, NDUFS4, NEBL, NEDD4, NEDD4L, NEIL3, NEK1, NEK11, NEK4, NEK6, NEK9, NEMF, NF1, NF2, NFAT5, NFE2L2, NFIA, NHSL1, NIN, NIPBL, NIPSNAP2, NLRP2, NOL12, NOP56, NOP58, NOPCHAP1, NOTCH1, NOXRED1, NPEPPS, NPHP1, NPHP3, NPHP4, NPRL3, NR2C1, NR3C1, NRDC, NRF1, NRIP1, NSD2, NSD3, NSF, NSUN2, NUCB1, NUDT9, NUP133, NUP153, NUP155, NUP160, NUP214, NUP37, NUP54, NUP98, NUSAP1, NUTF2, NVL, OBSCN, ODF2L, ODR4, OFD1, OGDH, OMA1, ORC2, ORC5, OSBPL11, OSMR, OXNAD1, OXR1, PAFAH1B1, PAFAH1B2, PAIP2, PAK1, PAK1IP1, PALB2, PALLD, PALS1, PAM, PAN3, PANK2, PANK3, PAPOLA, PAPOLG, PAPSS1, PARD3, PARL, PARP1, PARP2, PARP4, PATJ, PBRM1, PCCB, PCDH7, PCF11, PCID2, PCLO, PCM1, PCNT, PCNX1, PCNX2, PCNX4, PCSK6, PDCD11, PDCD4, PDE8A, PDHX, PDIA6, PDPR, PDS5A, PDS5B, PFDN2, PHACTR2, PHACTR4, PHC3, PHF14, PHF2, PHF20, PHF20L1, PHF6, PHKB, PHLDB2, PHLDB3, PIAS2, PIBF1, PICALM, PIGN, PIK3CB, PIK3R3, PIKFYVE, PITPNA, PITPNM2, PITRM1, PKN2, PKNOX1, PLA2G4A, PLD1, PLEKHA5, PLEKHM1, PLEKHM3, PLOD2, PLXNA2, PMM1, PMS1, PMS2, PNPT1, POC1B, POGZ, POLB, POLD1, POLE2, POLI, POLR3A, POT1, PPFIA1, PPHLN1, PPID, PPM1B, PPM1D, PPME1, PPP1R13B, PPP1R21, PPP1R9A, PPP2R3B, PPP2R5E, PPP3CA, PPP3CB, PPP4R1, PPP4R3A, PPP6R3, PRC1, PRELID2, PRKAR1B, PRKCZ, PRKDC, PRPF6, PRPSAP2, PRR11, PRR5-ARHGAP8, PRRC2B, PRRC2C, PRUNE1, PSD3, PSMD1, PSME3, PSME3IP1, PSME4, PTAR1, PTBP2, PTBP3, PTDSS1, PTER, PTGES3, PTGR1, PTK2, PTK7, PTPN12, PTPN13, PTPN2, PTPN4, PTPRK, PTPRM, PTPRU, PTTG1IP, PUM1, QSOX1, QTMAN, R3HCC1L, R3HDM2, RAB18, RAB21, RAB27A, RAB2A, RAB3GAP1, RAB3IP, RAB5A, RAB5IF, RAB6A, RAB7A, RABEP1, RABGAP1, RABGAP1L, RACGAP1, RAD18, RAD23B, RAD52, RAD54B, RALBP1, RALGAPA1, RALGPS1, RALGPS2, RANBP2, RANBP9, RANGAP1, RAP1GAP2, RAPGEF2, RAPGEF5, RAPGEF6, RARS1, RASAL2, RAVER2, RBBP8, RBL1, RBM26, RBM27, RBM33, RBM39, RC3H1, RC3H2, RCAN3, RCOR1, RDH11, REPS1, RERE, RETSAT, REV1, RFWD3, RGL3, RHBDD1, RHOBTB3, RHOF, RIC8B, RICTOR, RIN3, RIPK1, RLF, RMND1, RNF10, RNF111, RNF13, RNF138, RNF149, RNF169, RNF170, RNGTT, ROCK2, RPA1, RPAP2, RPH3AL, RPN1, RPN2, RPRD1A, RPS5, RPS6KA6, RPS6KC1, RSF1, RSL1D1, RTF1, RTF2, RTTN, RUFY1, RUFY2, RUNX1, RUSC2, RUVBL2, RYK, SAFB, SAFB2, SAMD11, SAMD4A, SANBR, SAP130, SARNP, SATB2, SAXO6, SBF2, SBNO1, SBNO2, SCAF8, SCAMP1, SCAPER, SCFD1, SCLT1, SCNN1A, SCYL2, SDCCAG8, SEC11A, SEC23B, SEC24A, SEC24B, SEC31A, SEC61A1, SEC63, SELENOI, SEMA4B, SENP6, SEPTIN10, SERGEF, SERINC2, SETBP1, SETD2, SETD7, SETDB1, SETX, SF3B3, SFMBT1, SFMBT2, SFSWAP, SFXN1, SGPL1, SH3BP1, SH3KBP1, SH3RF1, SHANK2, SHANK3, SHC3, SHPRH, SHQ1, SIDT2, SIN3A, SINHCAF, SKA3, SKAP2, SKIL, SKP2, SLAIN2, SLC22A15, SLC25A16, SLC25A30, SLC25A32, SLC25A43, SLC30A5, SLC30A9, SLC33A1, SLC35D2, SLC38A1, SLC38A10, SLC39A9, SLC4A1AP, SLC6A6, SLC71A1, SLC7A1, SLC8B1, SLCO1B3, SLF2, SLK, SLMAP, SLTM, SLX4IP, SMAD2, SMAP2, SMARCA4, SMARCC1, SMC3, SMC4, SMG1, SMG6, SMURF1, SMYD3, SMYD4, SND1, SNTB2, SNX1, SNX13, SNX14, SNX27, SNX29, SNX4, SNX5, SOAT1, SOS2, SOX13, SP100, SP3, SPAG16, SPAG9, SPATA13, SPATA7, SPECC1, SPECC1L, SPG11, SPG21, SPG7, SPICE1, SPIRE1, SPMIP4, SPPL3, SPTAN1, SPTLC2, SRBD1, SRCAP, SRGAP1, SRGAP2, SRP72, SRPK1, SRSF4, SSH2, STAG1, STAMBPL1, STAP2, STAU1, STAU2, STIL, STIM1, STIP1, STK11, STK24, STK3, STK38, STK39, STK4, STRAP, STRN3, STX5, STX6, STXBP4, STXBP5, SUCLA2, SUGP1, SUMF1, SUN3, SUPT20H, SUSD1, SUZ12, SVIL, SWAP70, SWT1, SYNCRIP, SYNE2, SYTL2, TAB3, TACC1, TANK, TAOK1, TAOK3, TARBP1, TASOR, TASP1, TATDN1, TAX1BP1, TBC1D1, TBC1D12, TBC1D17, TBC1D19, TBC1D22A, TBC1D23, TBC1D31, TBC1D32, TBCD, TBCE, TBCEL, TBCK, TBK1, TBL1XR1, TBPL1, TCF12, TCFL5, TDRD3, TEP1, TET2, TET3, TEX10, TFB2M, TFCP2, TFDP2, TFG, TGS1, THADA, THOC1, THOC2, THUMPD3, TIAM1, TIAM2, TIMM23, TIMM9, TIMMDC1, TJP1, TJP2, TLK1, TLK2, TM7SF3, TM9SF2, TM9SF3, TMC4, TMC5, TMEM128, TMEM165, TMEM181, TMEM245, TMEM38B, TMEM62, TMEM63B, TMEM68, TMEM87B, TMOD3, TMPO, TMTC2, TMTC3, TNPO1, TNPO3, TNRC6A, TNRC6B, TNS3, TOGARAM1, TOM1L1, TOP2A, TOP2B, TOP6BL, TOR1B, TOX2, TP53BP1, TP53BP2, TPM3, TPX2, TRA2B, TRAF3, TRAPPC8, TRAPPC9, TRERF1, TRIM16, TRIM24, TRIM33, TRIO, TRIP11, TRIP12, TRMT61B, TRPM7, TRUB1, TSG101, TSLIG1, TSN, TSPAN15, TSR1, TTBK2, TTC13, TTC14, TTC27, TTC3, TTC9C, TTF2, TUBGCP4, TUSC3, TUT4, TXNRD1, TYW1, TYW1B, UAP1, UBA2, UBAP2, UBASH3B, UBE2D2, UBE2K, UBE2Q2, UBE3A, UBE3C, UBE3D, UBN2, UBQLN1, UBR3, UBR5, UBXN2A, UBXN7, UCHL3, UEVLD, UGDH, UGGT1, UGGT2, UHRF2, ULK4, UPF2, UQCRC2, USO1, USP1, USP25, USP3, USP33, USP34, USP36, USP37, USP39, USP4, USP42, USP43, USP46, USP48, USP53, USP54, USP6NL, USP7, USP8, UTP18, UTP4, UTRN, UVRAG, UXS1, VAMP3, VCL, VIRMA, VMP1, VN1R1, VPS13A, VPS13B, VPS13C, VPS13D, VPS35, VPS36, VPS37A, VPS50, VPS8, VRK1, VRK2, VTI1A, VWA8, WASHC2C, WDFY1, WDPCP, WDR1, WDR12, WDR26, WDR33, WDR36, WDR37, WDR41, WDR44, WDR59, WDR7, WDR70, WDR74, WDSUB1, WFDC3, WNK1, WWC1, WWC3, WWOX, XPO1, XPO5, XPR1, XRCC5, XRN1, XRN2, YAF2, YAP1, YARS1, YEATS2, YIPF1, YLPM1, YME1L1, YWHAE, ZBTB11, ZBTB20, ZBTB35, ZC3H12C, ZC3H13, ZC3H18, ZCCHC2, ZCCHC7, ZDHHC20, ZDHHC7, ZFAND6, ZFC3H1, ZFHX3, ZFR, ZFYVE27, ZFYVE9, ZGRF1, ZKSCAN1, ZMYM2, ZMYM4, ZMYND8, ZNF106, ZNF133, ZNF143, ZNF148, ZNF236, ZNF280D, ZNF292, ZNF346, ZNF398, ZNF483, ZNF512, ZNF577, ZNF606, ZNF638, ZNF649, ZNF766, ZNF791, ZNF800, ZNF839, ZNF841, ZNFX1, ZSWIM6, ZW10, ZZZ3

Column: 13048_2023_1170_MOESM1_ESM.xlsx-down_T1_vs_NC-Unnamed_2
Caption: of specific circRNAs, such as circ-PHC3, between tumor and non-tumor tissue counterparts (Fig. 1B, **Supplementary materials**)  Additional file 1
Genes (1926): AAGAB, AAK1, AARS1, ABAT, ABCA1, ABCB7, ABCB9, ABCC1, ABCC2, ABCC3, ABCC4, ABCC5, ABCD3, ABCG2, ABHD17B, ABHD2, ABI1, ABI2, ABL2, ABLIM3, ABR, ACACA, ACACB, ACADVL, ACAP2, ACBD6, ACIN1, ACLY, ACSF3, ACSL3, ACTR2, ACYP2, ADAM10, ADAM17, ADAM32, ADAM9, ADAMTS6, ADK, ADSS2, AEBP2, AFAP1, AFAP1L2, AFDN, AFF1, AFF4, AFG2A, AFTPH, AGAP1, AGAP3, AGAP9, AGBL5, AGFG1, AGL, AGO2, AGO3, AGPAT5, AGPS, AGRN, AGTPBP1, AHI1, AHSA1, AKAP10, AKAP13, AKAP8L, AKT3, ALCAM, ALDH3A2, ALG13, ALMS1, AMBRA1, AMOTL1, ANAPC1, ANAPC5, ANAPC7, ANKH, ANKHD1, ANKHD1-EIF4EBP3, ANKIB1, ANKRA2, ANKRD10, ANKRD12, ANKRD13A, ANKRD13C, ANKRD17, ANKRD26, ANKRD36, ANKRD36B, ANKRD36C, ANLN, ANO1, ANO6, ANP32E, AOPEP, AP1B1, AP1M2, AP1S3, AP3S1, AP4E1, AP4S1, APAF1, APBB2, APC, API5, APLF, APOOL, APP, APPL1, ARAP2, ARB2A, ARF3, ARFGAP3, ARFGEF1, ARFGEF2, ARHGAP10, ARHGAP12, ARHGAP21, ARHGAP29, ARHGAP32, ARHGAP42, ARHGAP5, ARHGAP8, ARHGEF12, ARHGEF28, ARHGEF7, ARHGEF9, ARID1B, ARID2, ARID3A, ARID5B, ARIH1, ARIH2, ARL3, ARL6IP1, ARMC2, ARMH3, ARNT, ASAP1, ASAP2, ASCC1, ASCC2, ASCC3, ASH1L, ASPH, ASPM, ASXL1, ASXL2, ATAD2, ATAD2B, ATF2, ATF6, ATG2B, ATG4B, ATG4C, ATG5, ATG7, ATIC, ATM, ATOSA, ATP10D, ATP11B, ATP13A3, ATP1A1, ATP2A3, ATP2B1, ATP2B4, ATP2C1, ATP6AP2, ATP7A, ATP9A, ATP9B, ATR, ATRX, ATXN1, ATXN10, ATXN2, ATXN3, AURKA, AXIN1, AZIN1, B3GALNT2, B4GALT6, BACH1, BANP, BARD1, BAZ1A, BAZ1B, BBOF1, BBS1, BBS7, BBS9, BBX, BCAR3, BCAS3, BCR, BDP1, BFAR, BICD1, BIRC6, BLTP1, BLTP2, BMAL2, BMP2K, BMPR2, BMS1, BNIP2, BPTF, BRAF, BRCA2, BRD1, BRIP1, BROX, BRWD1, BRWD3, BTAF1, BTBD10, BTBD7, BUB1, C2orf42, C3, C5orf15, CAAP1, CACTIN, CALCOCO2, CAMLG, CAMSAP1, CANX, CAP2, CAPRIN1, CAPZA1, CARD10, CARF, CARM1, CARS2, CASK, CBFA2T2, CCAR1, CCDC126, CCDC134, CCDC138, CCDC144A, CCDC146, CCDC148, CCDC18, CCDC24, CCDC30, CCDC57, CCDC7, CCDC91, CCDC93, CCNB1IP1, CCNC, CCNI, CCNYL1, CCSER2, CCT4, CCT6A, CCZ1, CD109, CD163L1, CD2AP, CD8A, CD99L2, CDC123, CDC14A, CDC14B, CDC16, CDC37L1, CDC42BPA, CDC5L, CDC73, CDH1, CDH2, CDH3, CDIN1, CDK10, CDK13, CDK14, CDK17, CDK19, CDK5RAP2, CDKL5, CELF1, CELSR1, CEMIP2, CENPF, CENPK, CEP104, CEP128, CEP135, CEP162, CEP192, CEP250, CEP290, CEP295, CEP350, CEP70, CEP72, CEP78, CEPT1, CERCAM, CERT1, CFAP251, CFAP44, CGAS, CHAF1A, CHD1, CHD1L, CHD4, CHD6, CHD7, CHD9, CHEK2, CHKA, CHST11, CHST15, CIAO1, CIRBP, CIT, CIZ1, CKAP5, CLASP1, CLCN6, CLCN7, CLEC16A, CLHC1, CLIP2, CLK1, CLN3, CLOCK, CLPX, CLU, CNOT1, CNOT10, CNOT2, CNOT3, CNOT6, CNST, CNTLN, COA8, COBLL1, COG3, COG5, COG7, COL12A1, COL4A4, COL4A5, COP1, CORO1C, COX10, COX5A, CPAP, CPEB3, CPEB4, CPNE3, CPNE8, CPSF3, CPT1A, CRAMP1, CRBN, CRCP, CREB1, CRELD1, CRPPA, CRTC1, CSDE1, CSE1L, CSF2RA, CSGALNACT1, CSGALNACT2, CSNK1A1, CSNK1G1, CSNK1G3, CSNK2A2, CSPP1, CSRNP2, CSTF3, CTBP1, CTCF, CTDP1, CTNNB1, CTNND1, CTSB, CTTN, CUL2, CUL3, CUL5, CWC27, CWF19L1, CYLD, CYP20A1, D2HGDH, DAZAP1, DCAF17, DCAF5, DCAF6, DCBLD1, DCTN2, DCTN6, DCUN1D4, DDI2, DDRGK1, DDX10, DDX17, DDX19A, DDX19B, DDX42, DDX46, DDX52, DDX55, DDX60L, DEF6, DEK, DENND1A, DENND1B, DENND3, DENND4A, DENND4C, DENND5B, DENND6A, DEPDC5, DERL1, DGKD, DHDDS, DHRSX, DHTKD1, DHX16, DHX32, DHX33, DHX34, DHX37, DIAPH1, DIAPH2, DIAPH3, DLG1, DLGAP5, DMAC2L, DMTF1, DMXL1, DNA2, DNAAF5, DNAH11, DNAH14, DNAH5, DNAH7, DNAJB14, DNAJB6, DNAJC10, DNAJC13, DNAJC5, DNAL1, DNHD1, DNM1L, DNMT1, DNTTIP2, DOCK1, DOCK10, DOCK3, DOCK5, DOCK7, DOP1B, DPP8, DPP9, DPYD, DRC8, DSN1, DST, DSTYK, DTNB, DTWD1, DUS2, DYM, DYNC1H1, DYNC1LI1, DYNC2H1, DYNLT1, DZIP3, EARS2, EBP, ECE1, ECPAS, ECT2, EEA1, EED, EEF1AKMT1, EEF2K, EEFSEC, EGFR, EHBP1, EHMT1, EIF2AK1, EIF2AK4, EIF2S3, EIF3B, EIF3H, EIF3J, EIF3M, EIF4ENIF1, EIF4G3, EIF5B, EMC1, EML4, EML5, EMSY, ENAH, ENC1, ENOPH1, EP300, EPB41, EPB41L5, EPCAM, EPHB2, EPN1, EPS15, EPS8, ERAP1, ERC1, ERCC3, ERCC6, ERCC6L2, ERI3, ERLEC1, ERO1A, ESCO1, ESCO2, ESF1, ESRP1, ESYT2, ETNK1, ETV6, EVI5, EXO1, EXOC1, EXOC2, EXOC4, EXOC6, EXOC6B, EYA1, EYA3, EZR, FAF1, FAF2, FAM114A1, FAM114A2, FAM120A, FAM135A, FAM13B, FAM168B, FAM177A1, FAM193B, FAM20B, FAM53B, FAM76A, FANCB, FANCI, FANCL, FANCM, FARP2, FASTKD1, FBH1, FBXL13, FBXL2, FBXL4, FBXO11, FBXO34, FBXW11, FBXW4, FBXW8, FCHO2, FCHSD2, FERMT2, FGD4, FGD6, FGGY, FIP1L1, FKBP10, FKBP15, FKBP8, FLVCR2, FMN1, FMNL2, FN1, FNBP1, FNBP1L, FNBP4, FNDC3B, FNIP1, FOCAD, FOXJ3, FOXK1, FOXK2, FRA10AC1, FSCN1, FSTL5, FUBP1, FUT8, FXR1, FYTTD1, G3BP1, GABBR2, GABPB1, GAK, GALK2, GALNS, GALNT2, GAPVD1, GARNL3, GAS2L3, GBF1, GCAT, GCLC, GCLM, GCN1, GDA, GDAP2, GFM1, GFPT1, GIGYF2, GINS1, GKAP1, GLCCI1, GLIS2, GLYR1, GMDS, GMPS, GNAI3, GNAQ, GNE, GNL3, GNPTAB, GOLGA4, GOLGB1, GOLIM4, GOLM1, GOLM2, GPATCH1, GPATCH2, GPATCH2L, GPATCH8, GPBP1, GPD1L, GPHRA, GPLD1, GPR137B, GRAMD4, GRB10, GRHL1, GRHL2, GRIN2D, GRSF1, GSDMC, GSK3B, GSPT1, GTF2F2, GTF2I, GTF2IRD2, GTF2IRD2B, GTF3C3, GTF3C6, GUSB, HACE1, HACL1, HAGH, HAL, HAT1, HBS1L, HDAC4, HDAC5, HDAC8, HDDC2, HEATR1, HEATR5A, HEATR5B, HECTD1, HECTD4, HELLS, HENMT1, HERC1, HERC2, HERC3, HERC4, HGS, HIBADH, HIBCH, HIF1A, HIP1, HIPK2, HIPK3, HK1, HLTF, HMGCL, HNRNPA2B1, HNRNPA3, HNRNPM, HOOK3, HPRT1, HPS4, HPS5, HSD17B4, HSPA4, HTT, HYCC1, HYDIN, IARS1, ICA1, ICE2, IDH3G, IFI30, IFT122, IFT140, IFT46, IFT52, IFT80, IFT88, IGF2BP2, IGF2BP3, IGF2R, IGSF1, IL1RAPL2, ILRUN, IMMP1L, ING5, INO80, INPP4B, INTS10, INTS13, INTS4, INTS7, INTS8, IPO11, IPO7, IQCB1, IQCE, IQCK, IQGAP1, IREB2, ITCH, ITFG1, ITGB5, ITGB6, ITGB8, ITPR2, ITPR3, ITSN1, ITSN2, IVD, JADE1, JAK1, JMJD1C, KANK2, KANSL1, KANSL1L, KANSL3, KATNIP, KBTBD2, KCTD3, KDM1A, KDM3A, KDM3B, KDM4B, KDM4C, KDM5A, KDM5B, KDM6A, KDM7A, KDM8, KEAP1, KHDC1, KHDC4, KHDRBS1, KIAA0586, KIAA1217, KIAA1328, KIAA1549, KIF11, KIF14, KIF15, KIF1B, KIF20B, KIF23, KIF24, KIF27, KIF2C, KIF4A, KIFAP3, KITLG, KIZ, KLC1, KLHDC10, KLHDC4, KLHL2, KLHL20, KLHL24, KLHL27, KLHL3, KLHL5, KLHL7, KLHL8, KLK7, KMT2C, KMT2E, KNTC1, KPNA1, KPNA3, KPNA5, KPNB1, KRIT1, KRT7, KTN1, KYNU, LAMC2, LANCL2, LAPTM4B, LARP1, LARP1B, LARP4, LCLAT1, LDLRAD3, LETMD1, LGR4, LHFPL2, LIG1, LIMCH1, LIMK1, LIN54, LIN9, LIPH, LIPJ, LMBR1, LMBRD1, LMF1, LMO7, LONP2, LPGAT1, LPP, LRBA, LRIG2, LRP11, LRP5, LRP6, LRPPRC, LRRC39, LRRC40, LRRC49, LRRFIP2, LSM14A, LTA4H, LTBP1, LUC7L, LYAR, LYN, LYRM1, LYST, MACC1, MACF1, MACO1, MAD1L1, MAEA, MAGI3, MAK, MAML3, MAN1A2, MAN2A1, MAP2K2, MAP2K4, MAP3K1, MAP3K13, MAP3K2, MAP3K4, MAP3K5, MAP3K7, MAP4, MAP4K3, MAP4K5, MAP7, MAPDA, MAPKAPK5, MARCHF10, MARCHF6, MARCHF7, MARK3, MARK4, MASTL, MAT2B, MATR3, MBD2, MBNL3, MBP, MBTD1, MCCC1, MCCC2, MCM3, MCM6, MCM8, MCU, MCUR1, MDC1, MDM2, MDN1, ME1, MED1, MED12L, MED13, MED13L, MED14, MED17, MED24, MELK, MEMO1, METAP2, METTL25, METTL3, MFN1, MGA, MGAT4A, MGAT5, MGLL, MIA2, MIB1, MICAL2, MID2, MINDY3, MIPOL1, MIS18BP1, MKLN1, MLF2, MLH1, MLH3, MLLT3, MMS19, MNAT1, MND1, MNT, MOB1A, MON2, MORN1, MPHOSPH9, MRE11, MROH1, MRPL2, MRPL30, MRPL39, MRPL42, MRPL47, MRPS6, MRTFA, MSANTD3, MSH3, MSH6, MSI2, MTA3, MTCL1, MTCL2, MTDH, MTG2, MTHFD1, MTIF2, MTMR1, MTMR3, MTOR, MTR, MTX2, MUC16, MUC4, MYH10, MYO10, MYO1D, MYO1E, MYO3B, MYO5A, MYO5B, MYO5C, MYO9A, MYO9B, MYSM1, N4BP1, N4BP2L2, NAA25, NAA35, NAA60, NAALADL2, NAB1, NADK, NADK2, NALCN, NAMPT, NANS, NAP1L1, NARS2, NASP, NAV3, NBAS, NBEA, NBEAL1, NCAPD3, NCAPH, NCBP1, NCKAP1, NCOA1, NCOA3, NCOR1, NCOR2, NDC1, NDE1, NDFIP2, NDRG3, NDST1, NDUFA10, NDUFS1, NDUFV1, NEK1, NEK4, NEK7, NEK9, NF1, NF2, NFAT5, NFATC2, NFATC3, NFIC, NFU1, NFXL1, NHSL1, NIBAN2, NIPBL, NIPSNAP2, NLRC5, NLRP2, NMI, NOC3L, NOL10, NOL8, NOL9, NOM1, NOP14, NOS1AP, NOTCH3, NPAS3, NPAT, NPEPPS, NPHP4, NPLOC4, NPM1, NR2C1, NR2C2, NRDC, NRF1, NRIP1, NSD1, NSD2, NSUN3, NT5C2, NT5C3A, NTN1, NUDCD1, NUDT2, NUMB, NUP133, NUP153, NUP155, NUP160, NUP188, NUP205, NUP35, NUP42, NUP43, NUP54, NUP58, NUP98, NUSAP1, NVL, OASL, OAT, OBSCN, OCIAD1, ODF2L, OGA, OGT, OPA1, OPHN1, ORC2, ORC4, ORC5, OSBPL2, OSBPL9, OTUD3, OXNAD1, OXR1, P4HA1, PAAF1, PACS1, PAK2, PALB2, PALLD, PALS1, PAN3, PANK3, PAPOLA, PARD3, PARN, PARP14, PATJ, PATL1, PBRM1, PCBP2, PCCA, PCCB, PCGF5, PCLO, PCM1, PCMTD1, PCNT, PCNX1, PCNX2, PCSK6, PDE4D, PDE4DIP, PDE8A, PDE8B, PDHX, PDIA3, PDIA4, PDK1, PDLIM5, PDPK1, PDPR, PDS5A, PEAK1, PECR, PEDS1-UBE2V1, PER3, PFKP, PGAP1, PGAP3, PGD, PHACTR2, PHACTR4, PHC3, PHEX, PHF12, PHF2, PHF20, PHF6, PHIP, PHKA2, PHKB, PHLDB2, PHLPP1, PHLPP2, PHOSPHO2-KLHL23, PI4KA, PIAS1, PIBF1, PICALM, PIK3C2A, PIK3C3, PIK3R3, PIP5K1A, PITPNB, PKM, PKN2, PKP2, PLAC8, PLEKHA5, PLEKHA7, PLK4, PLS3, PLXNA1, PLXNA2, PMS1, PNPT1, POC1B, POGZ, POLA1, POLE, POLE2, POLH, POLQ, POLR2B, POLR3A, POM121, POMT2, PPA1, PPA2, PPFIA1, PPFIBP1, PPHLN1, PPIA, PPID, PPIL4, PPM1D, PPM1G, PPP1R12B, PPP1R12C, PPP1R13L, PPP2R3A, PPP3CA, PPP3CB, PPP3CC, PPP4R1, PPP4R3B, PPP6R2, PPP6R3, PPRC1, PPWD1, PRC1, PRDM2, PRELID2, PRIM2, PRIMPOL, PRKAA1, PRKAR1B, PRKAR2B, PRKCZ, PRKDC, PRKRIP1, PRMT3, PRMT5, PRORP, PRPSAP1, PRR14L, PRR5-ARHGAP8, PRRC2B, PRRC2C, PRUNE1, PSEN1, PSMA7, PSMB1, PSMC3, PSMD1, PSMD5, PSME4, PSPC1, PTBP3, PTCD3, PTGES3, PTK2, PTP4A2, PTPN11, PTPN12, PTPN14, PTPN2, PTPN4, PTPRA, PTPRF, PTPRK, PTPRM, PTPRR, PTPRS, PUM1, PUM2, PUM3, PUS7, PXN, PYCR2, QKI, QSER1, QSOX1, QTRT2, R3HDM1, RAB11FIP1, RAB11FIP5, RAB23, RAB28, RAB2A, RAB5A, RAB6A, RABEP1, RABEPK, RABGAP1, RABGEF1, RABGGTA, RACK1, RAD18, RAD23B, RAD51, RAD51C, RAD54B, RAD54L2, RAD9B, RAI1, RALB, RALBP1, RALGAPA1, RALGAPA2, RALGPS1, RANBP17, RANBP2, RAP1B, RAP1GAP2, RAP1GDS1, RAPGEF5, RAPGEF6, RARS1, RAVER2, RB1, RBBP5, RBBP7, RBBP8, RBL1, RBL2, RBM17, RBM23, RBM25, RBM26, RBM27, RBM33, RBM39, RBM4, RBM41, RBM47, RBM5, RBM6, RBMS2, RBX1, RC3H2, RCAN3, RCCD1, RCL1, RDX, RECQL4, REEP3, RELCH, RELL1, REPS1, RERE, REST, REV1, REV3L, REXO5, RFC1, RFWD3, RFX1, RGS10, RHBDD1, RHEB, RHOBTB3, RHOT1, RIC8B, RICTOR, RIF1, RIGI, RILPL1, RIPK1, RMDN1, RNASEH2B, RNF10, RNF115, RNF13, RNF138, RNF149, RNF168, RNF169, RNF19B, RNF213, RNF217, RNF24, RNF34, RNF38, RNF4, RNF41, RNF8, RNGTT, RNMT, RNPS1, RO60, ROCK1, ROCK2, RPAP3, RPGRIP1L, RPH3AL, RPL30, RPRD1B, RPS6KA1, RPS6KB1, RPS6KC1, RPS8, RPTOR, RREB1, RRP12, RSF1, RSRC1, RSRC2, RSU1, RTF1, RTN4, RTTN, RUFY1, RUFY2, RUFY3, RUNX1, RUSC2, RUVBL2, RXRA, RYK, SACM1L, SAP130, SARNP, SARS2, SART3, SATB2, SBF2, SBNO1, SCAF11, SCAPER, SCARB1, SCCPDH, SCFD1, SCLT1, SCMH1, SDCCAG8, SEC22A, SEC22C, SEC23A, SEC23B, SEC24A, SEC31A, SEC62, SEC63, SECISBP2L, SEMA3C, SEMA4B, SENP2, SENP5, SENP6, SENP7, SEPHS1, SEPTIN10, SEPTIN9, SERBP1, SERGEF, SERINC3, SERINC5, SESN2, SETBP1, SETD2, SETD3, SETD5, SETX, SF3B3, SFMBT2, SFPQ, SFXN1, SGF29, SGMS1, SH3BP4, SH3D19, SH3GLB1, SH3KBP1, SH3RF1, SH3YL1, SHANK2, SHANK3, SHMT1, SHQ1, SHROOM3, SIN3A, SIN3B, SIPA1L1, SIPA1L2, SIPA1L3, SIRT1, SKA3, SKIL, SLBP, SLC12A7, SLC15A4, SLC20A2, SLC23A2, SLC25A13, SLC25A26, SLC30A6, SLC30A7, SLC30A9, SLC33A1, SLC35A3, SLC38A1, SLC38A7, SLC38A9, SLC39A10, SLC39A9, SLC41A2, SLC43A2, SLC44A3, SLC4A1AP, SLC4A7, SLC5A6, SLC8A1, SLC9A6, SLC9D1, SLF1, SLF2, SLMAP, SLTM, SLX9, SMAD2, SMAD3, SMAD4, SMAD5, SMARCC1, SMC1A, SMC4, SMC6, SMCHD1, SMG1, SMG9, SMN1, SMN2, SMTN, SMYD3, SMYD4, SNAP47, SNRK, SNX1, SNX11, SNX13, SNX14, SNX27, SNX29, SNX30, SNX4, SNX5, SNX6, SORBS1, SOS1, SOS2, SOX13, SPAG16, SPAG9, SPAST, SPATA7, SPATS2L, SPECC1, SPECC1L, SPEG, SPEN, SPG11, SPG21, SPICE1, SPOCK1, SPRED1, SQSTM1, SRBD1, SRCAP, SREK1, SRGAP1, SRPK1, SRRM1, SRRM2, SRSF4, SSH2, ST3GAL3, ST7L, STAG1, STAG2, STAM2, STARD3NL, STAT6, STAU1, STAU2, STIL, STK11, STK3, STK32C, STK33, STK38, STK39, STK4, STRBP, STRN3, STS, STT3B, STX18, STXBP4, STYK1, SUCO, SUGT1, SULT2B1, SUMF1, SUN2, SUPT20H, SUPT3H, SUSD1, SUZ12, SWT1, SYCP2L, SYDE2, SYNCRIP, SYNE2, SYNJ1, SYNRG, SYT17, TAF1, TAF2, TAF9, TAMM41, TANC1, TANC2, TAOK1, TAPT1, TARBP1, TARS1, TASOR, TASP1, TAX1BP1, TBC1D1, TBC1D12, TBC1D19, TBC1D23, TBC1D31, TBC1D4, TBC1D5, TBC1D9, TBCD, TBCE, TBK1, TCEA1, TCERG1, TCFL5, TCHP, TCOF1, TCP11L1, TCTN2, TDRD3, TEAD1, TEAD2, TECPR2, TECRL, TENT2, TENT4A, TERF2, TEX10, TEX2, TEX9, TFAM, TFAP2A, TFCP2, TFE3, TFG, TFPI, TFRC, TGFBRAP1, TGS1, THADA, THAP4, THOC2, THSD4, TIA1, TICRR, TIMELESS, TIMM23, TIMM23B, TIMMDC1, TIPIN, TJP1, TK2, TLCD4-RWDD3, TLK1, TM7SF3, TM9SF2, TMC7, TMCC1, TMCO4, TMEM116, TMEM120B, TMEM135, TMEM143, TMEM161B, TMEM181, TMEM245, TMEM248, TMEM260, TMEM268, TMEM38B, TMEM44, TMEM59, TMEM67, TMOD3, TMPO, TNFAIP8L2-SCNM1, TNFRSF11A, TNIP1, TNKS2, TNPO1, TNPO2, TNPO3, TNRC18, TNRC6B, TNS3, TOGARAM1, TOMM70, TOP1, TOP2A, TOP6BL, TOPBP1, TP53BP1, TP53BP2, TPP2, TPRG1, TPST1, TPX2, TRA2A, TRA2B, TRAF3IP2, TRAPPC11, TRAPPC12, TRAPPC6B, TRERF1, TRIM24, TRIM25, TRIM33, TRIM37, TRIM4, TRIM66, TRIO, TRIP10, TRIP11, TRIP12, TRMT61B, TRNAU1AP, TRNT1, TRPC1, TRPM7, TRPS1, TRRAP, TSEN2, TSGA10, TSLIG1, TSLIG3B, TSN, TSNARE1, TSPAN14, TTBK2, TTC1, TTC13, TTC17, TTC3, TTC38, TTF1, TTI1, TTLL5, TTLL7, TUBGCP3, TUBGCP4, TUBGCP5, TUT4, TUT7, TXNDC16, TXNL1, TXNRD1, UACA, UAP1, UBA2, UBAP2, UBAP2L, UBASH3B, UBE2D2, UBE2F, UBE2G1, UBE2J2, UBE2Q2, UBE2V2, UBE2Z, UBE3C, UBE4A, UBLCP1, UBN2, UBR1, UBR2, UBR3, UBR5, UBXN2A, UBXN4, UEVLD, UGDH, UGGT2, UHRF1, UHRF2, UIMC1, UMAD1, UNG, UNKL, UQCC1, UQCRC2, USP10, USP12, USP13, USP15, USP25, USP31, USP32, USP33, USP34, USP37, USP4, USP43, USP48, USP5, USP54, USP6NL, USP8, USP9X, UTP18, UTP4, UTRN, UVRAG, UVSSA, VAPA, VAPB, VASP, VEZT, VMA12, VMP1, VPS13A, VPS13B, VPS33B, VPS35, VPS50, VPS53, VPS54, VPS8, VWA8, WASHC2A, WASHC2C, WBP2NL, WDFY1, WDFY3, WDHD1, WDPCP, WDR11, WDR20, WDR26, WDR35, WDR37, WDR43, WDR44, WDR59, WDR7, WDR70, WDTC1, WEE1, WNK1, WNT7A, WRN, WSB1, WWC1, WWC2, WWC3, WWOX, WWP1, XIAP, XPO1, XPO5, XPO6, XRCC5, XRN1, XRN2, XRRA1, XYLB, YAF2, YBX1, YES1, YJU2B, YLPM1, YME1L1, YTHDC2, YTHDF1, YWHAE, YWHAQ, ZBTB1, ZBTB10, ZBTB24, ZBTB35, ZC3H13, ZC3H3, ZC3HC1, ZCCHC7, ZDHHC17, ZDHHC20, ZDHHC21, ZDHHC7, ZDHHC9, ZFAT, ZFC3H1, ZFHX3, ZFR, ZFX, ZFYVE16, ZFYVE26, ZGRF1, ZKSCAN1, ZMPSTE24, ZMYM2, ZMYM4, ZMYM5, ZMYND11, ZMYND8, ZNF124, ZNF148, ZNF212, ZNF215, ZNF217, ZNF236, ZNF318, ZNF346, ZNF362, ZNF398, ZNF425, ZNF438, ZNF451, ZNF507, ZNF512, ZNF516, ZNF532, ZNF638, ZNF652, ZNF823, ZNF827, ZNF83, ZNF841, ZNFX1, ZSCAN16, ZSCAN26, ZSWIM6, ZWILCH, ZZEF1, ZZZ3
